Paper: PMC10783785
Source: Rummagene, which extracts columns of genes from supplementary tables. Genes are given as human symbols even where the study used another organism, and not in the table's order.

Column: pcbi.1011716.s002.csv--Unnamed_0; pcbi.1011716.s001.docx-1-Gene_symbol
Caption: The covariance matrix of 66 immune marker genes.(CSV)  Click here for additional data file
Genes (66): IL1B, HLA-C, CD3D, HLA-DOA, PRF1, KIR2DS4, PDCD1LG2, CD19, KIR3DL2, CSF3, IFNG, PDCD1, ICOS, ARG1, CD70, IL6, KIR2DL4, ARG2, HLA-DRB1, LRRC32, GZMA, GZMB, IL2RA, IL2, IL12A, CD8B, CSF2, CD86, HLA-A, TNFSF9, CD4, CD28, HLA-B, LGALS9, VTCN1, CD8A, TNFRSF4, ICOSLG, CD33, HLA-DOB, CD27, CD3E, CD3G, CD274, LTA, HLA-DMA, KIR3DL1, IL13, ITGAM, CD276, TGFB1, TNFRSF9, HAVCR2, IL12B, IL10, CTLA4, FOXP3, CD247, LAG3, MS4A1, KIR2DL1, CD80, IDO1, TNF, IL4, HLA-DMB

Column: pcbi.1011716.s001.docx-2-Gene_symbols
Caption: As illustrated by Fig A in **S1 Appendix**  Supporting tables and figures.(DOCX)  Click here for additional data file
Genes (6): CD3E, HLA-DRB1, IL13, IL12A, PRF1, CD4

Column: pcbi.1011716.s001.docx-6-
Caption: As illustrated by Fig A in **S1 Appendix**  Supporting tables and figures.(DOCX)  Click here for additional data file
Genes (27): CD27, GZMB, FOXP3, LAG3, CD3E, CD3D, CD86, HLA-A, GZMA, CD3G, HLA-DRB1, HLA-B, LRRC32, HLA-DMB, ARG2, CD8A, HLA-DOA, CD33, HLA-C, CD247, PRF1, CD274, HLA-DMA, CD4, CD28, HAVCR2, PDCD1LG2
